Paper: PMC12592631
Source: Rummagene, which extracts columns of genes from supplementary tables. Genes are given as human symbols even where the study used another organism, and not in the table's order.

Column: 18_2025_Article_5916.nxml-Table_2-Gene
Genes (8): APH1B, GALNT16, HK2, IGF2, ORAI3, POU5F1, SLC2A1, TIMP2
